Paper: PMC10702694
Source: Rummagene, which extracts columns of genes from supplementary tables. Genes are given as human symbols even where the study used another organism, and not in the table's order.

Column: nr-35-17.nxml--Gene_name
Caption: the highest AUC value [AUC values for XGB, random forest, SVM, and GLM = 0.9**2**]  Five genes XGB model identified based on machine learning modelsBNIP1DDX18ZNF512AQP9ICAM2
Genes (5): AQP9, BNIP1, DDX18, ICAM2, ZNF512
